Gene lists read by software from the paper's tables and supplementary files (Rummagene). Names were converted to human gene symbols, whatever the organism studied; row order is not kept.

Genes (6): TP53 NUCLEOLIN NEDD4 PIK3C3 MRE11 SORBS3
Column: 12964_2025_Article_2244.nxml-Table_1-Target_Protein

Paper: PMC12103750
